Gene lists read by software from the paper's tables and supplementary files (Rummagene). Names were converted to human gene symbols, whatever the organism studied; row order is not kept.

Genes (8): NEURL2, SLC12A5, ZSWIM1, SNX21, MMP1, PLTP, MMP10, PCIF1
Column: main.nxml--Gene_expression
Caption: studied SNPs manifest the regulatory potential (Table 3), which is evidenced by several eQTLs (**Table 4**)  The cis-eQTL values of the 3 SNPs of the MMP genes. (according to Genotype-Tissue Expression (GTEx) (http://www.gtexportal.org/))MMP1MMP10WTAPP1SLC12A5SNX21PLTPNEURL2PCIF1ZSWIM1RP3–337O18.9

Paper: PMC7365972
